Gene lists read by software from the paper's tables and supplementary files (Rummagene). Names were converted to human gene symbols, whatever the organism studied; row order is not kept.

Genes (51): AURKA, SACK1D, HMGCR, HMGCS1, CCNB1, OAT, ATF3, EIF4EBP1, STC2, ECT2, CKS1B, DNMT1, BEX2, PMAIP1, KIF20A, ANLN, TUBA1B, PLK1, TUBB4B, TIPIN, ACTN1, NUPR1, CENPM, CDC20, HSPA1B, CHAC1, DDIT3, HSPA5, BHLHE40, TFRC, SLC20A1, UPP1, ACTB, IFRD1, TOB1, LDLR, ARL6IP1, HMOX1, INSIG1, DDIT4, SQLE, ACTG1, TMSB4X, DNAJB1, SLC3A2, IDI1, TRIB3, ASNS, RFC4, PPP1R15A, GADD45A
Column: elife-70451-fig6-data2.xlsx-mini-guts-SYMBOL
Caption: and 22 of them contributing to the core enrichment of this response (Figure 6E, **Figure 6—source data 2**)  Source data for Figure 6

Paper: PMC8687662
